Paper: PMC4089024
Gene lists read by software from the paper's tables and supplementary files (Rummagene). Names were converted to human gene symbols, whatever the organism studied; row order is not kept.

Column: 12864_2014_6208_MOESM4_ESM.docx-0-Human_Homolog
Caption: Deletion mutants associated with Gcn5 HAT complexes are overrepresented (p = 6.2E-**4**)  Additional file 4: Components of the Gcn5 HAT complexes and their human orthologs. The SAGA complex consists of four modules, the HAT core module (green), the DUB module (purple), the SPT module (orange) and the TAF module (blue). The SLIK complex contains an additional protein Rtg2, a truncated Spt7 and is missing Spt8. The HAT module and the ADA module (red) make up the ADA complex. GO-Analysis shows an enrichment of sensitive strains in the Gcn5 HAT complexes. Sensitive components are represented in red, insensitive deletion strains in blue. Proteins depicted in black are not present in the yeast deletion library. (DOCX 16 KB)
Genes (16): TAF9, USP22, TAF5L, TAF6L, SGF29, ENY2, SUPT20H, SUPT3H, ATXN7, TADA1, TADA2B, ATXN7L3, TADA3, TAF10, TRRAP, TAF12
